Gene lists read by software from the paper's tables and supplementary files (Rummagene). Names were converted to human gene symbols, whatever the organism studied; row order is not kept.

Genes (24): BRCA2 CAMP CCL1 CCR7 CD244 CD6 CENPS CXCL8 ITGA2B ITGA5 NECTIN3 PALB2 PCDHA11 PCDHAC2 PCDHB12 PCDHB5 PCDHGA7 PCDHGB3 PSTPIP1 RFC3 RPA2 VCAM1 ZAP70 ZBTB32
Column: Table1.docx-2-GeneSymbol
Caption: Click here for additional data file

Genes (50): ANGPTL5 C8G CAMP CCL19 CCL5 CCR7 CD19 CD3D CD48 CD79A CD79B CD8A CD8B CHIT1 CRP CSF2 CTLA4 CXCL2 CXCL8 CXCL9 CXCR3 CXCR6 EREG FGF5 GALP GUCA2A HCST ICOS IL11 IL17C IL22RA2 IL6 INSL4 LBP LTA PAEP PF4 PGC PTGS2 PTX3 REG1A SERPINA3 SH2D1A STC1 TNFRSF11B TNFRSF13B UCN3 VCAM1 XCR1 ZAP70
Column: Table1.docx-4-OS_related_gene
Caption: Click here for additional data file

Genes (14): BMP3 CCL1 CD244 CLEC4M FASLG GNLY IL18RAP INSL4 NCR1 REG1A TNFRSF9 UCN2 XCL2 ZAP70
Column: Table1.docx-4-RFS_related_gene
Caption: Click here for additional data file

Genes (38): ADAM17 ADAM9 CD6 CDH5 COL4A1 COL4A6 DGCR6 FAT1 HES5 HLA-DMA HLA-DPB1 HLA-DRB1 HSPG2 ILK ITGA2B ITGA5 ITGB1 LAMC2 MPDZ NECTIN3 PCDHA11 PCDHAC2 PCDHB12 PCDHB5 PCDHGA10 PCDHGA5 PCDHGA7 PCDHGB2 PCDHGB3 PCDHGB6 PCDHGC3 PCDHGC4 PIK3R2 POSTN PSTPIP1 PTPRM SPON1 VCAM1
Column: Table1.docx-5-OS_related_gene
Caption: Click here for additional data file

Genes (22): ADAM12 CDH11 CDH5 COL3A1 DDR2 HRAS MFAP4 MPDZ PCDHA11 PCDHAC2 PCDHB6 PCDHB8 PCDHGB7 PDGFD PDGFRA POSTN PTPRM S1PR1 SORBS1 SPOCK1 SUSD5 VCAN
Column: Table1.docx-5-RFS_related_gene
Caption: Click here for additional data file

Genes (22): BTLA CD2 CD200R1 CD244 CD27 CD28 CD40 CD80 CTLA4 HAVCR2 ICOS IDO1 IL2RB KLRC1 KLRD1 LAG3 PDCD1 SIRPA TIGIT TNFRSF18 TNFRSF4 TNFRSF9
Column: Table1.docx-8-Checkpoint
Caption: Click here for additional data file

Genes (9): BTLA CTLA4 ICOS KLRC1 KLRD1 LAG3 SIRPA TNFRSF18 TNFRSF4
Column: Table1.docx-8-Alias
Caption: Click here for additional data file

Genes (1375): A2M ABCC4 ACKR1 ACKR2 ACKR3 ACKR4 ACO1 ACTA1 ACTG1 ACVR1B ACVR1C ACVR2A ACVR2B ACVRL1 ADA2 ADAR ADCYAP1R1 ADIPOQ ADIPOR1 ADIPOR2 ADM ADM2 ADRB1 ADRB2 ADRM1 AEN AGER AGRP AGT AGTR1 AGTR2 AHNAK AIMP1 AKT1 AKT2 AKT3 ALB AMBN AMELX AMH AMHR2 ANGPT1 ANGPT4 ANGPTL1 ANGPTL2 ANGPTL3 ANGPTL4 ANGPTL5 ANGPTL6 ANGPTL7 ANOS1 ANXA6 AP3B1 APLN APLNR APOBEC3A APOBEC3C APOBEC3F APOBEC3G APOBEC3H APOD APOH APOM AQP9 AR ARAF AREG ARG2 ARRB1 ARTN AVP AVPR1A AVPR1B AVPR2 AZGP1 AZU1 B2M BACH2 BCL10 BCL3 BDNF BECN1 BID BIRC5 BLNK BMP1 BMP10 BMP15 BMP2 BMP3 BMP4 BMP5 BMP6 BMP7 BMP8A BMP8B BMPR1A BMPR1B BMPR2 BPHL BPI BPIFA1 BPIFA2 BPIFA3 BPIFB1 BPIFB2 BPIFB3 BPIFB4 BPIFB6 BPIFC BRAF BRD8 BST2 BTC BTK C3 C3AR1 C5 C5AR1 C5AR2 C8G CACYBP CALCA CALCB CALCR CALCRL CALR CAMP CANX CARD11 CASP3 CAT CBL CBLB CBLC CCK CCL1 CCL11 CCL13 CCL14 CCL15 CCL16 CCL17 CCL18 CCL19 CCL2 CCL20 CCL21 CCL22 CCL23 CCL24 CCL25 CCL26 CCL27 CCL28 CCL3 CCL3L1 CCL3L3 CCL4 CCL4L1 CCL4L2 CCL5 CCL7 CCL8 CCN1 CCN2 CCN3 CCR1 CCR10 CCR3 CCR4 CCR5 CCR6 CCR7 CCR8 CCR9 CCRL2 CD14 CD19 CD1A CD1B CD1C CD1D CD1E CD209 CD22 CD244 CD247 CD28 CD320 CD3D CD3E CD3G CD4 CD40 CD40LG CD48 CD70 CD72 CD74 CD79A CD79B CD81 CD86 CD8A CD8B CDC42 CDH1 CDK4 CDNF CELA1 CER1 CETP CGA CGB1 CGB2 CGB3 CGB5 CGB7 CGB8 CHGA CHGB CHIT1 CHP1 CHP2 CHUK CIITA CKLF CLCF1 CLDN4 CLEC11A CLEC4M CMA1 CMKLR1 CMTM1 CMTM2 CMTM3 CMTM4 CMTM5 CMTM6 CMTM7 CMTM8 CNTF CNTFR COLEC10 COLEC12 CORT CR2 CRABP1 CRABP2 CREB1 CRH CRHR1 CRHR2 CRIM1 CRIPTO CRIPTO3 CRLF1 CRLF2 CRLF3 CRP CSF1 CSF1R CSF2 CSF2RA CSF2RB CSF3 CSF3R CSH1 CSH2 CSHL1 CSK CSPG5 CSRP1 CST4 CTF1 CTLA4 CTSB CTSE CTSG CTSL CTSS CX3CL1 CX3CR1 CXCL1 CXCL10 CXCL11 CXCL12 CXCL13 CXCL14 CXCL16 CXCL17 CXCL2 CXCL3 CXCL5 CXCL6 CXCL8 CXCL9 CXCR1 CXCR2 CXCR3 CXCR4 CXCR5 CXCR6 CYBB CYLD CYSLTR1 CYSLTR2 DAXX DCD DCK DDX17 DEFA1 DEFA1B DEFA3 DEFA4 DEFA5 DEFA6 DEFB1 DEFB103A DEFB103B DEFB104A DEFB104B DEFB105A DEFB105B DEFB106A DEFB106B DEFB107A DEFB107B DEFB108B DEFB110 DEFB112 DEFB113 DEFB114 DEFB115 DEFB116 DEFB118 DEFB119 DEFB121 DEFB123 DEFB124 DEFB125 DEFB126 DEFB127 DEFB128 DEFB129 DEFB130A DEFB130B DEFB131A DEFB131B DEFB132 DEFB134 DEFB135 DEFB136 DEFB4A DEFB4B DES DHX58 DKK1 DLL4 DMBT1 DUOX1 DUOX2 EBI3 ECD ECPAS EDN1 EDN2 EDN3 EDNRA EDNRB EED EGF EGFR EIF2AK2 ELANE ELAVL1 ELN ENDOU ENG EPGN EPO EPOR EPPIN ERAP1 ERAP2 EREG ESM1 ESR1 ESR2 ESRRA ESRRB ESRRG F2R F2RL1 FABP12 FABP2 FABP3 FABP4 FABP5 FABP6 FABP7 FABP9 FAM3B FAM3C FAM3D FAS FASLG FCER1G FCGR2B FCGR3A FCGR3B FCGRT FCN2 FGA FGF1 FGF10 FGF11 FGF12 FGF13 FGF14 FGF16 FGF17 FGF18 FGF19 FGF2 FGF20 FGF21 FGF22 FGF23 FGF3 FGF4 FGF5 FGF6 FGF7 FGF8 FGF9 FGFR1 FGFR2 FGFR3 FGFR4 FGFRL1 FGR FIGNL2 FLT1 FLT3 FLT3LG FLT4 FOS FPR1 FPR2 FSHB FSHR FURIN FYN GAL GALP GALR2 GALR3 GAST GBP2 GCG GCGR GDF1 GDF10 GDF11 GDF15 GDF2 GDF3 GDF5 GDF6 GDF7 GDF9 GDNF GFAP GH1 GH2 GHR GHRH GHRHR GHRL GHSR GIP GIPR GKN1 GLP1R GLP2R GMFB GMFG GNAI1 GNLY GNRH1 GNRH2 GNRHR GPER1 GPHA2 GPHB5 GPI GPR17 GPR32 GPR33 GRAP2 GRB2 GREM1 GREM2 GRK2 GRN GRP GSK3B GUCA2A GZMB HAMP HBEGF HCK HCST HDAC1 HDGF HDGFL3 HFE HGF HJV HLA-A HLA-B HLA-C HLA-DMA HLA-DMB HLA-DOA HLA-DOB HLA-DPA1 HLA-DPB1 HLA-DQA1 HLA-DQA2 HLA-DQB1 HLA-DRA HLA-DRB1 HLA-DRB3 HLA-DRB4 HLA-DRB5 HLA-E HLA-F HLA-G HMGB1 HMOX1 HNF4A HNF4G HRAS HRG HSP90AA1 HSP90AB1 HSPA1A HSPA1B HSPA1L HSPA2 HSPA4 HSPA5 HSPA6 HSPA8 HTN1 HTN3 HTR1A HTR3A HTR3B HTR3C HTR3D HTR3E IAPP ICAM1 ICAM2 ICOS IDO1 IFI30 IFIH1 IFITM1 IFNA1 IFNA10 IFNA13 IFNA14 IFNA16 IFNA17 IFNA2 IFNA21 IFNA4 IFNA5 IFNA6 IFNA7 IFNA8 IFNAR1 IFNAR2 IFNB1 IFNE IFNG IFNGR1 IFNGR2 IFNK IFNL1 IFNL2 IFNL3 IFNLR1 IFNW1 IGF1 IGF1R IGF2 IGF2R IGH IGK IGL IKBKB IKBKE IKBKG IL10 IL10RA IL10RB IL11 IL11RA IL12A IL12B IL12RB1 IL12RB2 IL13 IL13RA1 IL13RA2 IL15 IL15RA IL16 IL17A IL17B IL17C IL17D IL17F IL17RA IL17RB IL17RC IL17RD IL17RE IL18 IL18R1 IL18RAP IL19 IL1A IL1B IL1R1 IL1R2 IL1RAP IL1RN IL2 IL20 IL20RA IL20RB IL21 IL21R IL22 IL22RA1 IL22RA2 IL23A IL23R IL24 IL25 IL26 IL27 IL27RA IL2RA IL2RB IL2RG IL3 IL31 IL31RA IL32 IL33 IL33R IL34 IL36A IL36B IL36G IL36R IL36RN IL37 IL38 IL3RA IL4 IL4R IL5 IL5RA IL6 IL6R IL6ST IL7 IL7R IL9 IL9R ILK INHA INHBA INHBB INHBC INHBE INPP5D INS INS-IGF2 INSL3 INSL4 INSL5 INSL6 INSR IREB2 IRF1 IRF3 IRF5 IRF7 IRF9 ISG15 ISG20 ISG20L2 ITGAL ITGAV ITGB2 ITK JAG1 JAG2 JAK1 JAK2 JUN JUND KCNH2 KDR KIR2DL1 KIR2DL2 KIR2DL3 KIR2DL4 KIR2DL5A KIR2DS1 KIR2DS3 KIR2DS4 KIR2DS5 KIR3DL1 KIR3DL2 KIR3DL3 KITLG KL KLKB1 KLRC1 KLRC2 KLRC3 KLRC4 KLRD1 KLRK1 KNG1 KRAS LACRT LALBA LANCL1 LAT LBP LCK LCN1 LCN10 LCN12 LCN15 LCN2 LCN6 LCN8 LCN9 LCNL1 LCP2 LEAP2 LECT2 LEFTY1 LEFTY2 LEP LEPR LGMN LGR4 LGR5 LGR6 LHB LHCGR LIF LIFR LILRB3 LIMS1 LMBR1 LMBR1L LOC102723407 LOC102724971 LPA LRP1 LRSAM1 LTA LTB LTB4R LTB4R2 LTBP1 LTBP2 LTBP3 LTBP4 LTBR LTF LYN LYZ MALT1 MANF MAP2K1 MAP2K2 MAP3K14 MAP3K8 MAPK1 MAPK14 MAPK3 MAPK8 MAPT MARCO MASP1 MASP2 MAVS MBL2 MC1R MC2R MC3R MC4R MCHR1 MCHR2 MDK MET MIA MICA MICB MIF MLN MLNR MMP12 MMP9 MPL MPO MR1 MSR1 MSTN MTNR1A MTNR1B MUC4 MUC5AC MX1 MX2 MYDGF NAMPT NCK1 NCK2 NCOR2 NCR1 NCR2 NCR3 NDP NDRG1 NEDD4 NENF NEO1 NFAT5 NFATC1 NFATC2 NFATC3 NFATC4 NFKB1 NFKBIA NFKBIB NFKBIE NFKBIZ NFYA NFYB NFYC NGF NGFR NLRX1 NMB NMBR NOD1 NOD2 NODAL NOS1 NOS2 NOX1 NOX3 NOX4 NOX5 NPFF NPPA NPPB NPPC NPR1 NPR3 NPY NR0B1 NR0B2 NR1D1 NR1D2 NR1H2 NR1H3 NR1H4 NR1I2 NR1I3 NR2C1 NR2C2 NR2E1 NR2E3 NR2F1 NR2F2 NR2F6 NR3C1 NR3C2 NR4A1 NR4A2 NR4A3 NR5A1 NR5A2 NR6A1 NRAS NRG1 NRG2 NRG3 NRG4 NRP1 NRP2 NRTN NTF3 NTF4 NTS NUDT6 OAS1 OASL OBP2A OBP2B OGFR OGN OLR1 OPRD1 OPRK1 OPRL1 OPRM1 ORM1 ORM2 OSGIN1 OSM OSMR OSTN OXT OXTR PAEP PAK1 PAK2 PAK3 PAK4 PAK5 PAK6 PCSK1 PCSK2 PDCD1 PDF PDGFA PDGFB PDGFC PDGFD PDGFRA PDGFRB PDGFRL PDIA2 PDIA3 PDK1 PDYN PENK PF4 PF4V1 PGC PGF PGLYRP1 PGLYRP2 PGLYRP3 PGLYRP4 PGR PGRMC2 PI15 PI3 PIK3CA PIK3CB PIK3CD PIK3CG PIK3R1 PIK3R2 PIK3R3 PIK3R5 PLA2G2A PLAAT4 PLAU PLAUR PLCG1 PLCG2 PLSCR1 PLTP PLXNA1 PLXNA2 PLXNA3 PLXNA4 PLXNB1 PLXNB2 PLXNB3 PLXNC1 PLXND1 PMCH PML PMP2 PNOC POMC PPARA PPARD PPARG PPBP PPIA PPP3CA PPP3CB PPP3CC PPP3R1 PPP3R2 PPP4C PPY PRDX1 PRDX2 PRF1 PRKCA PRKCB PRKCG PRKCQ PRL PRLH PRLHR PRLR PROC PROCR PROK1 PROK2 PRTN3 PSMB8 PSMC1 PSMC2 PSMC3 PSMC4 PSMC5 PSMC6 PSMD1 PSMD10 PSMD11 PSMD13 PSMD14 PSMD2 PSMD3 PSMD4 PSMD5 PSMD6 PSMD7 PSMD8 PSME1 PSME2 PSME3 PSPN PTAFR PTGDR PTGDR2 PTGDS PTGER1 PTGER2 PTGER3 PTGER4 PTGFR PTGS2 PTH PTH1R PTH2 PTH2R PTHLH PTK2 PTK2B PTN PTPN11 PTPN6 PTPRC PTX3 PYY QRFP R3HDML RABEP1 RABEP2 RAC1 RAC2 RAC3 RAET1E RAET1G RAET1L RAF1 RARA RARB RARG RASGRP1 RASGRP3 RBP1 RBP2 RBP4 RBP5 RBP7 REG1A REG3G RELA RELB RETN RETNLB RFX5 RFXANK RFXAP RHOA RIGI RLN1 RLN2 RLN3 RNASE2 RNASE3 RNASE7 RNASEL ROBO1 ROBO2 ROBO3 RORA RORB RORC RSAD2 RXFP1 RXFP2 RXFP3 RXRA RXRB RXRG S100A1 S100A10 S100A11 S100A12 S100A13 S100A14 S100A16 S100A2 S100A3 S100A5 S100A6 S100A7 S100A7A S100A8 S100A9 S100B S100G S100P S100Z S1PR1 S1PR2 SAA1 SAA2 SBDS SCG2 SCGB3A1 SCT SCTR SDC1 SDC2 SDC3 SDC4 SECTM1 SEM1 SEMA3A SEMA3B SEMA3C SEMA3D SEMA3E SEMA3F SEMA3G SEMA4A SEMA4B SEMA4C SEMA4D SEMA4F SEMA4G SEMA5A SEMA5B SEMA6A SEMA6B SEMA6C SEMA6D SEMA7A SEMG1 SEMG2 SEPTIN7 SERPINA3 SERPIND1 SFTPA1 SFTPA2 SFTPD SH2D1A SH2D1B SH3BP2 SHC1 SHC2 SHC3 SHC4 SKIC2 SLC10A2 SLC11A1 SLC22A17 SLC29A3 SLC40A1 SLIT1 SLIT2 SLPI SLURP1 SOCS1 SOCS3 SOD1 SORT1 SOS1 SOS2 SP1 SPAG11A SPAG11B SPINK5 SPP1 SRC SST SSTR1 SSTR2 SSTR5 STAB2 STAT1 STAT3 STC1 STC2 STING1 SYK SYTL1 TAC1 TACR1 TAFA1 TAFA2 TAFA3 TAFA4 TAFA5 TANK TAP1 TAP2 TAPBP TAPBPL TBK1 TCF7L2 TCHHL1 TEC TEK TFR2 TFRC TG TGFA TGFB1 TGFB2 TGFB3 TGFBR1 TGFBR2 TGFBR3 THBS1 THPO THRA THRB TIE1 TINAGL1 TK2 TKFC TLR1 TLR2 TLR3 TLR4 TLR7 TLR8 TMPRSS6 TMSB10 TMSB15A TMSB15B TMSB4X TMSB4Y TNC TNF TNFAIP3 TNFRSF10A TNFRSF10B TNFRSF10C TNFRSF10D TNFRSF11A TNFRSF11B TNFRSF12A TNFRSF13B TNFRSF13C TNFRSF14 TNFRSF17 TNFRSF18 TNFRSF19 TNFRSF1A TNFRSF1B TNFRSF21 TNFRSF25 TNFRSF4 TNFRSF6B TNFRSF8 TNFRSF9 TNFSF10 TNFSF11 TNFSF12 TNFSF13 TNFSF13B TNFSF14 TNFSF15 TNFSF18 TNFSF4 TNFSF8 TNFSF9 TOR2A TPM2 TPT1 TRAF3 TRH TRHR TRIM22 TRIM27 TRIM5 TRPC4AP TSHB TSHR TSLP TUBB3 TXK TXLNA TYK2 TYMP TYROBP UBR1 UBXN1 UCN UCN2 UCN3 ULBP1 ULBP2 ULBP3 UMODL1 UNC93B1 UTS2 UTS2B VAV1 VAV2 VAV3 VCAM1 VDR VEGFA VEGFB VEGFC VEGFD VGF VIM VIP VIPR1 VIPR2 VTN WFDC2 WFIKKN1 WNT5A XCL1 XCL2 XCR1 ZAP70 ZC3HAV1 ZC3HAV1L ZYX
Column: Table2.XLSX-Sheet6-Data6_Immune_related_genes_obtained_from_ImmPort_database
Caption: Click here for additional data file

Genes (29): ANGPTL5 BMP3 BRCA2 CAMP CCL1 CCR7 CD244 CENPS CRP CXCL8 EREG FANCL GUCA2A ID1 INSL4 NCR1 PAEP PALB2 RAD9A REG1A RFC3 RFC5 RMI2 RPA2 SERPINA3 TELO2 UCN2 ZAP70 ZBTB32
Column: Table2.XLSX-Sheet10-Data10_Correlation_analysis_between_FARGs_and_IPS_genes_input_data
Caption: Click here for additional data file

Genes (34): BRCA2 CD6 CDH5 CENPS DGCR6 FANCL HES5 ID1 ITGA2B ITGA5 NECTIN3 PALB2 PCDHA11 PCDHAC2 PCDHB12 PCDHB5 PCDHB6 PCDHB8 PCDHGA7 PCDHGB3 PCDHGB7 PIK3R2 PSTPIP1 PTPRM RAD9A RFC3 RFC5 RMI2 RPA2 SPON1 SUSD5 TELO2 VCAM1 ZBTB32
Column: Table2.XLSX-Sheet11-Data11_Correlation_analysis_between_FARGs_and_APS_genes_input_data
Caption: Click here for additional data file

Genes (43): ADGRB3 ATP11B BRSK1 C8orf34 CDH4 CDK13 CGREF1 CSDE1 DLG2 FAT4 FHIT FOXA2 FTMT GJD3 GLI2 GXYLT1 HMGA2 IFT43 KCTD1 KLF12 LRP1B MAPK10 MDN1 MYT1L P3H2 PCDH20 POU5F1B PRR30 PTGER4 ROCK1 RTN4RL1 SEMA3A SEMA3D SOX14 SOX2 STK32B SUSD5 TBC1D4 TLN1 TPRG1 USP32 VSTM2A ZNF681
Column: Table2.XLSX-Sheet16-Unnamed_3
Caption: Click here for additional data file

Genes (331): ABCB10 ABCD3 ABLIM2 ACBD6 ACTBL2 ACVR2A AGBL1 AGBL5 AHR ALDH3A2 ALPL AOPEP ARCN1 ARHGAP26 ARHGAP42 ARHGEF28 ARID3A ARL4D ARX ATP11B ATP8B1 ATR BCL11B BCL2L13 BCL2L14 BFAR BLM BLVRA BRCA1 BRD1 BRSK1 BZW1 C4orf17 C6orf89 CALCR CAMK1G CASZ1 CBFA2T2 CCR7 CD34 CDC73 CDH13 CDKAL1 CEACAM5 CEACAM6 CEBPB CENPW CFTR CGREF1 CHERP CHORDC1 CLDN1 CLDN16 CLPTM1L CLTB CNN2 COA1 COG8 COX4I2 CPXCR1 CRABP1 CREB5 CSMD3 CTXN2 CXCL6 CYS1 DAB2IP DACH1 DCAF12L2 DEK DENND1A DEPTOR DGKB DHCR7 DIAPH2 DNAJC19 DPP9 DRAP1 ECHDC3 EGFL7 EHF EIF1 ELK3 EMILIN1 EPHX2 ERBB2 ERBB4 ERRFI1 EYA2 FAF2 FAM110B FAM110D FAM120B FAM3C FANCC FAT3 FCHSD2 FEM1A FHIT FHOD3 FIG4 FLRT3 FMO3 FOXE1 FOXK1 FOXP2 FXR2 GATA2 GATA5 GATAD2A GBE1 GFRA2 GGTLC1 GLI2 GLS GOLPH3L GPAA1 GPD2 GPN1 GPR6 GRB7 HAUS4 HDDC2 HEATR1 HEMGN HEY2 HIF1A HNF1B HNRNPD HSPBP1 IDE IFT74 IGFBP7 IGSF11 IKBKB IL20RB IMMP2L IRAG1 IREB2 ITGB6 ITGB8 KCNIP1 KCNIP4 KCNMB2 KHK KLF12 KLF5 KLF7 KLHL28 KLHL3 KLHL4 KRT39 LIPC LOXL4 LRP1B LRRC28 LRSAM1 LSAMP LYST LZTS1 MACC1 MACROD2 MAFA MAP3K5 MAP4 MBD5 MDGA2 MECOM MGAT5B MID1 MIEN1 MIOS MOB3A MPPED2 MRPL1 MSI2 MUC4 MUC5B MYC MYCN MYF5 MYO1D MYOF NANOS3 NBPF3 NFIB NFIX NHS NID1 NOTCH1 NPM3 NR4A2 NRG1 NRXN1 NTM NUP35 OBP2A ODC1 OR2AG1 ORC2 OST4 P2RY2 P4HB PAEP PALB2 PARD3B PARN PCDH7 PCDH9 PDE4D PDE7B PDIK1L PDK3 PDZD8 PGAP3 PHF12 PI16 PIAS1 PID1 PIGR PIM1 PKHD1 PKP2 PLA2G10 PLAT POC1B POTEA POU5F1B PPIL1 PPP6R1 PRKACA PROX1 PTEN PTHLH PTPN1 PTPN13 PTPRG PTPRJ PTPRT PTPRZ1 PTRH2 PYROXD2 RAD51B RAP2B RARA RASGEF1B RBFOX1 RBFOX3 RGS10 RHEB RIPK2 RNF144B RNGTT RPA3 RPS27 RPS6KA4 RPS6KB1 RREB1 RTN4IP1 RUNX2 SEMA3A SEMA4B SERPINB2 SERPINB3 SERPINB4 SERPINB7 SH3BP5 SH3PXD2A SH3TC2 SI SKOR1 SLC1A3 SLC22A11 SLC22A23 SLC25A25 SLC25A36 SLC29A1 SLC45A1 SLC7A11 SLC9A8 SLITRK2 SMARCA1 SNIP1 SNX19 SNX30 SPANXN1 SS18 SSPN STARD3 STPG1 STS STXBP6 SUPT20HL2 SYNDIG1 TAFA5 TBL1XR1 TERT TFPI2 THSD4 TIAL1 TMCC3 TMEM106A TMEM114 TMEM217 TNFAIP2 TNIK TNR TP63 TP73 TPRG1 TTC39C TUBD1 TYW1 UBAP2 UBN2 ULK2 URI1 USP21 USP4 USP6NL USP9X VMP1 WASF2 ZBTB7C ZEB2 ZFAND3 ZFP36L1 ZNF277 ZNF506 ZNF521 ZNF804A
Column: Table2.XLSX-Sheet16-hotsites
Caption: Click here for additional data file

Genes (28): BLM BRCA1 BRCA2 BRIP1 CENPS CHEK1 EME1 FANCA FANCB FANCC FANCD2 FANCG FANCI FANCL FANCM PALB2 RAD51 RAD9A RFC3 RFC4 RFC5 RMI1 RMI2 RPA2 TELO2 TOPBP1 UBE2T ZBTB32
Column: Table2.XLSX-Sheet16-FARGs
Caption: Click here for additional data file

Genes (66): ATM ATR ATRIP BACH1 BLM BRCA1 BRCA2 BRIP1 CHEK1 CLK2 DCLRE1A DCLRE1B EME1 EME2 ERCC1 ERCC4 FAH FANCA FANCB FANCC FANCD2 FANCE FANCF FANCG FANCI FANCL FANCM FBXW11 HES1 HUS1 MLH1 MRE11 NBN PALB2 POLH POLI POLK POLN RAD1 RAD17 RAD50 RAD51 RAD9A REV1 REV3L RFC2 RFC3 RFC4 RFC5 RMI1 RPA1 RPA2 RPA3 RPA4 RPS27A TELO2 TOP3A TOPBP1 UBA52 UBB UBC UBE2T USP1 WDR48 XRCC3 ZBTB32
Column: fcell-09-734794.nxml--Gene
Caption: PMS2, and HUS1 were recognized using support vector machine model (SVM) of OS prediction (**Table 6**)  ROC curve variable importance of SVM model for CC prognosis predictionGenePALB2RFC3BRCA2FANCLUSP1ZBTB32DCLRE1ATOPBP1FANCFFANCBRAD1PMS2REV1UBCPOLINBNATMFAHREV3LXRCC3

Genes (22): ARCN1 ATP11B ATR BLM BRCA1 BRD1 CCR7 CDC73 DEK DNAJC19 FANCC GPD2 HEATR1 IREB2 KLHL28 PALB2 PDIK1L PTPN13 RPA3 SLC25A36 TBL1XR1 USP4
Column: fcell-09-734794.nxml--Hot_spots

Genes (19): BLM BRCA1 BRCA2 BRIP1 CENPS CHEK1 EME1 FANCD2 FANCG FANCI FANCM PALB2 RAD51 RFC4 RFC5 RMI1 RPA2 TOPBP1 ZBTB32
Column: fcell-09-734794.nxml--FAG

Genes (11): CENPS HUS1 PMS2 RAD50 RAD9A RFC4 RFC5 RMI2 RPA2 TELO2 ZBTB32
Column: fcell-09-734794.nxml--OS_related_gene

Genes (5): BRCA2 FANCL PALB2 RFC3 ZBTB32
Column: fcell-09-734794.nxml--Unnamed_5

Genes (34): ANGPTL5 CAMP CCR7 CD6 CENPS CRP CXCL8 DGCR6 EREG GUCA2A HES5 ITGA2B ITGA5 NECTIN3 PAEP PCDHA11 PCDHAC2 PCDHB12 PCDHB5 PCDHGA7 PCDHGB3 PIK3R2 PSTPIP1 PTPRM RAD9A RFC5 RMI2 RPA2 SERPINA3 SPON1 TELO2 VCAM1 ZAP70 ZBTB32
Column: fcell-09-734794.nxml--id

Genes (19): BLM CENPS FAH FAN1 FANCG HUS1 MLH1 PMS2 POLH RAD1 RAD50 RAD9A RFC2 RFC4 RFC5 RMI2 RPA2 XRCC3 ZBTB32
Column: fcell-09-734794.nxml--OS

Genes (20): ATM BRCA2 DCLRE1A FAH FANCB FANCF FANCL NBN PALB2 PMS2 POLI RAD1 REV1 REV3L RFC3 TOPBP1 UBC USP1 XRCC3 ZBTB32
Column: fcell-09-734794.nxml--Unnamed_2

Paper: PMC8634638
